Source: Rummagene, which extracts columns of genes from supplementary tables. Genes are given as human symbols even where the study used another organism, and not in the table's order.

Genes (40): ACHE, BDKRB1, APP, AVPR2, MAOA, GSK3B, CA2, ALOX15, CNR1, SLC5A1, CPT1A, HDAC1, PDE10A, AKR1B1, SLC5A2, PTGER4, PLG, NT5E, TDO2, SHBG, CCR1, TOP1, HTR2A, TACR3, ARG1, ALOX5, CTSK, AR, CTSL, PTGS2, PARP1, F10, GUSB, AHR, ASAH1, GRIN2B, CYP17A1, P2RX7, PYGL, CYP1A1
Column: DataSheet1.docx-5-Common_Name
Caption: Click here for additional data file

Paper: PMC9715753
